Paper: PMC6653761
Gene lists read by software from the paper's tables and supplementary files (Rummagene). Names were converted to human gene symbols, whatever the organism studied; row order is not kept.

Column: JCMM-23-5737.nxml--Gene
Caption: reaction (qRT‐PCR) according to the standard protocols. The qRT‐PCR was performed to quantify ANGPTL8, COL2A**1**  Sequences of primers used for quantitative real‐time PCRANGPTL8COL2A1MMP3MMP9IL‐6GAPDH
Genes (5): ANGPTL8, COL2A1, GAPDH, MMP3, MMP9
